Paper: PMC4150769
Source: Rummagene, which extracts columns of genes from supplementary tables. Genes are given as human symbols even where the study used another organism, and not in the table's order.

Column: supp_gku652_nar-02430-y-2013-File008.xlsx-Raw_data_for_paper-Raw_data_of_our_quadruplicated_experiments
Caption: SUPPLEMENTARY DATA
Genes (341): ACAP2, ADAR, ADARB1, AHNAK, ALB, ALG13, ALYREF, ANKFY1, BAZ1A, BCLAF1, BOLA2, C18orf54, C1QBP, CALR, CAMSAP3, CAPRIN1, CCAR1, CCDC47, CCT2, CCT4, CCT5, CCT6A, CCT7, CCT8, CDK13, CDK9, CELF1, CELF2, CEP70, CHD3, CHD7, CHID1, CHRAC1, CIRBP, CKAP4, CKAP5, CLNS1A, CMAS, COL12A1, COPRS, CPSF7, CSDE1, CSTB, CSTF3, DAZAP1, DCTN2, DDX1, DDX17, DDX20, DDX3X, DDX5, DDX6, DGCR8, DHX15, DHX30, DHX36, DHX9, DICER1, DKC1, DZIP3, EEF1A1, EEF1B2, EEF1G, EIF2AK2, EIF2B1, EIF3A, EIF3B, EIF3E, EIF3L, EIF3M, EIF4A1, EIF4B, EIF6, ELAVL1, EPRS1, ERH, EWSR1, FAM120A, FAM184A, FLNA, FMR1, FUBP1, FUBP3, FUS, FXR1, G3BP2, GAR1, GEMIN4, GEMIN5, GRSF1, GRWD1, GTF3C1, GTF3C2, GTF3C3, GTF3C4, GTF3C5, GTF3C6, H1-10, H1-2, HDLBP, HDX, HEXIM1, HNRNPA0, HNRNPA1, HNRNPA2B1, HNRNPA3, HNRNPAB, HNRNPD, HNRNPDL, HNRNPF, HNRNPH1, HNRNPH3, HNRNPK, HNRNPL, HNRNPLL, HNRNPM, HNRNPR, HNRNPU, HNRNPUL1, HNRNPUL2, HSP90AA1, HSP90AB1, HSPA5, HSPA8, IARS1, IFIT5, IGF2BP1, IGF2BP2, IGF2BP3, ILF2, ILF3, IVNS1ABP, KHDRBS1, KHSRP, LARP7, LIG3, LRPPRC, LRRC59, LSM14A, LSM7, LTBP1, LUZP1, LYAR, MAP1B, MATR3, MAZ, MEPCE, MGA, MOB2, MRM3, MRPL11, MRPL12, MRPL28, MRPL3, MRPL44, MRPL58, MRPS9, MSI1, MSI2, MTREX, MYCBP, NAF1, NAP1L1, NKRF, NONO, NPM1, NSUN2, NUCLEOLIN, NUDT21, OBI1, OTUD4, PABPC1, PABPN1, PARP1, PCBP1, PCBP2, PCSK1, PGAM5, PHF6, POLE3, POLR3A, PPIL2, PPM1A, PPM1B, PREX2, PRKDC, PRKRA, PRMT1, PRMT5, PRPF31, PRPF8, PRPSAP1, PRPSAP2, PRR3, PSMB3, PSMC4, PSPC1, PTBP1, PTS, PUM1, PUM2, QPCTL, RBM10, RBM3, RBM39, RBMX, RIOK1, RPL10A, RPL11, RPL12, RPL13, RPL13A, RPL15, RPL17, RPL18, RPL19, RPL22, RPL23, RPL23A, RPL24, RPL27A, RPL28, RPL29, RPL3, RPL30, RPL31, RPL35, RPL37A, RPL38, RPL4, RPL5, RPL6, RPL7A, RPL8, RPL9, RPLP0, RPLP1, RPLP2, RPP25, RPS10, RPS11, RPS12, RPS13, RPS14, RPS15, RPS15A, RPS16, RPS17, RPS18, RPS19, RPS2, RPS20, RPS21, RPS23, RPS24, RPS25, RPS3, RPS3A, RPS4X, RPS6, RPS7, RPS8, RPS9, RRP1B, RSL1D1, RTCB, RTRAF, SAMD4B, SART3, SATB2, SERBP1, SF3B1, SF3B2, SF3B3, SF3B4, SFPQ, SKP1, SMARCA5, SNRNP70, SNRPA, SNRPA1, SNRPB2, SNRPC, SNRPD1, SNRPD2, SNRPD3, SNRPF, SPIN1, SPTAN1, SRBD1, SRP14, SRP9, SRPK1, SRPK2, SRSF1, SRSF3, SRSF7, SSB, STAU1, STAU2, STK38, STK38L, STRAP, STRBP, SYNCRIP, SYNE1, TARBP2, TARDBP, TCP1, TDRD6, TFAM, THRAP3, TIAL1, TOP1, TRIM21, TRIM25, TRIM28, TRMT6, TSN, TXN, U2AF2, U2SURP, UBA52, UBC, USP15, VCP, WARS1, WBP4, WDR77, XRCC5, XRCC6, YBX1, YBX3, YWHAE, ZC3H7B, ZC3HAV1, ZFP36L1, ZFP36L2, ZFR, ZNF121, ZNF346
